Gene lists read by software from the paper's tables and supplementary files (Rummagene). Names were converted to human gene symbols, whatever the organism studied; row order is not kept.

Genes (196): ABO, ABTB2, ACP4, ADAMTS13, ANLN, ARHGAP27, ARL17A, ARL17B, ATP11A, ATP5PB, BASP1, BAZ2A, BCAR1, BCAT2, C19orf81, C1QTNF1, C1orf162, C8orf58, CAT, CATSPERG, CCHCR1, CCR1, CCR2, CCR3, CCR5, CCR9, CELF4, CEP97, CHI3L2, CISD1, CLK2, COTL1, CRH, CRHR1, CTSC, CXCR6, DDX54, DENND2D, DLX3, DNAH5, DOP1B, DPF3, DPP9, EMC10, ENGASE, FAAP20, FAM117A, FAN1, FDX2, FMNL1, FOXP4, FTL, FYCO1, GALK2, GARIN5A, GLS2, GPR32, GSDMD, HCN3, HDGFL2, HIF1A, HIPK2, HNRNPK, HSD17B14, ICAM1, ICAM3, ICAM4, ICAM5, IFNAR1, IFNAR2, IPMK, IQCF1, JOSD2, KANSL1, KAT7, KCNE2, KCNK6, KCTD1, KIAA0513, KLF13, KLK1, KLK15, KMT5C, KRTCAP2, LAMB4, LIFR, LIMD1, LINC02210-CRHR1, LRRC37A, LRRC37A2, LTF, LZTFL1, MAGI2, MAPT, MCF2L, MMEL1, MORN1, MROH6, MRPS6, MTMR10, MTX1, MUC1, MYBPC2, NABP2, NAPSA, NAT10, NR1H2, NSF, NUCB1, NXPE3, NXPH3, OAS1, OAS2, OAS3, OBSCN, PCNP, PDLIM2, PEX10, PIGN, PLEKHA4, PLEKHM1, POLD1, POMP, PPP1R15A, PPP3CC, PRKCH, PRXL2B, PUF60, RASGRP3, RAVER1, RER1, RITA1, RMI1, RNF41, RPL24, SAFB, SAFB2, SCRIB, SGPL1, SHANK1, SIGLEC7, SIGLEC9, SLC35B1, SLC50A1, SLC5A3, SLC6A20, SMARCC2, SMIM11, SMIM47, SNAPC1, SPPL2C, SPTY2D1, STAM, STEAP3, STH, SURF1, SVEP1, SYN2, SYT3, TAC4, TBXAS1, TFAM, THBS3, TLR4, TMEM65, TNFRSF10A, TNFRSF10B, TNFSF15, TNFSF8, TRIM46, TRMT10C, TRPM1, TSG101, TSLIG3A, TTC27, TULP2, TXN, TYK2, UBXN6, USP10, VAV3, VRK3, WDR77, WNT3, WSCD2, XCR1, YWHAE, ZBTB11, ZC3H13, ZDHHC7, ZGLP1, ZNF415, ZNF473, ZNF623, ZNF707, ZNF784
Column: Table4.XLSX-Summary_overlap_of_all_prioriti-Gene
Caption: Click here for additional data file

Genes (197): ABO, ABTB2, ACP4, ADAMTS13, ANLN, ARHGAP27, ARL17A, ARL17B, ATP11A, ATP5PB, BASP1, BAZ2A, BCAR1, BCAT2, C19orf81, C1QTNF1, C1orf162, C8orf58, CAT, CATSPERG, CCHCR1, CCR1, CCR2, CCR3, CCR5, CCR9, CELF4, CEP97, CHI3L2, CISD1, CLK2, COTL1, CRH, CRHR1, CTSC, CXCR6, DDX54, DENND2D, DLX3, DNAH5, DOP1B, DPF3, DPP9, EMC10, ENGASE, FAAP20, FAM117A, FAN1, FDX2, FMNL1, FOXP4, FTL, FYCO1, GALK2, GARIN5A, GLS2, GPR32, GSDMD, HCN3, HDGFL2, HIF1A, HIPK2, HNRNPK, HSD17B14, ICAM1, ICAM3, ICAM4, ICAM5, IFNAR1, IFNAR2, IFNAR2-IL10RB, IPMK, IQCF1, JOSD2, KANSL1, KAT7, KCNE2, KCNK6, KCTD1, KIAA0513, KLF13, KLK1, KLK15, KMT5C, KRTCAP2, LAMB4, LIFR, LIMD1, LINC02210-CRHR1, LRRC37A, LRRC37A2, LTF, LZTFL1, MAGI2, MAPT, MCF2L, MMEL1, MORN1, MROH6, MRPS6, MTMR10, MTX1, MUC1, MYBPC2, NABP2, NAPSA, NAT10, NR1H2, NSF, NUCB1, NXPE3, NXPH3, OAS1, OAS2, OAS3, OBSCN, PCNP, PDLIM2, PEX10, PIGN, PLEKHA4, PLEKHM1, POLD1, POMP, PPP1R15A, PPP3CC, PRKCH, PRXL2B, PUF60, RASGRP3, RAVER1, RER1, RITA1, RMI1, RNF41, RPL24, SAFB, SAFB2, SCRIB, SGPL1, SHANK1, SIGLEC7, SIGLEC9, SLC35B1, SLC50A1, SLC5A3, SLC6A20, SMARCC2, SMIM11, SMIM47, SNAPC1, SPPL2C, SPTY2D1, STAM, STEAP3, STH, SURF1, SVEP1, SYN2, SYT3, TAC4, TBXAS1, TFAM, THBS3, TLR4, TMEM65, TNFRSF10A, TNFRSF10B, TNFSF15, TNFSF8, TRIM46, TRMT10C, TRPM1, TSG101, TSLIG3A, TTC27, TULP2, TXN, TYK2, UBXN6, USP10, VAV3, VRK3, WDR77, WNT3, WSCD2, XCR1, YWHAE, ZBTB11, ZC3H13, ZDHHC7, ZGLP1, ZNF415, ZNF473, ZNF623, ZNF707, ZNF784
Column: Table4.XLSX-Summary_overlap_of_all_prioriti-ENSG_ID
Caption: Click here for additional data file

Genes (150): ABO, ABTB2, ACP4, ANLN, ATP11A, ATP5PB, BASP1, BAZ2A, BCAR1, BCAT2, C19orf81, C1QTNF1, C1orf162, C8orf58, CAT, CATSPERG, CELF4, CHI3L2, CISD1, CLK2, COTL1, CRH, CTSC, DDX54, DENND2D, DLX3, DNAH5, DOP1B, DPF3, DPP9, EMC10, ENGASE, FAAP20, FAM117A, FAN1, FMNL1, FOXP4, FTL, GALK2, GARIN5A, GLS2, GPR32, GSDMD, HCN3, HDGFL2, HIF1A, HIPK2, HNRNPK, IFNAR1, IFNAR2, IPMK, IQCF1, JOSD2, KANSL1, KAT7, KCNE2, KCNK6, KCTD1, KIAA0513, KLF13, KLK1, KLK15, KMT5C, KRTCAP2, LAMB4, LIFR, LZTFL1, MAGI2, MCF2L, MMEL1, MORN1, MROH6, MRPS6, MTMR10, MTX1, MUC1, MYBPC2, NABP2, NAPSA, NAT10, NR1H2, NXPH3, OAS1, OAS3, OBSCN, PDLIM2, PEX10, POLD1, POMP, PPP3CC, PRKCH, PRXL2B, PUF60, RASGRP3, RER1, RITA1, RMI1, RNF41, SAFB, SAFB2, SCRIB, SGPL1, SHANK1, SIGLEC7, SIGLEC9, SLC35B1, SLC50A1, SLC5A3, SLC6A20, SMARCC2, SMIM11, SMIM47, SNAPC1, SPPL2C, SPTY2D1, STAM, STEAP3, SVEP1, SYN2, SYT3, TAC4, TBXAS1, TFAM, THBS3, TLR4, TNFRSF10A, TNFRSF10B, TNFSF15, TNFSF8, TRIM46, TRPM1, TSG101, TSLIG3A, TTC27, TXN, TYK2, UBXN6, USP10, VAV3, VRK3, WDR77, WSCD2, YWHAE, ZC3H13, ZDHHC7, ZNF415, ZNF473, ZNF623, ZNF707, ZNF784
Column: Table5.XLSX-A_GTEx-ENSG_ID
Caption: Click here for additional data file

Genes (149): ABO, ABTB2, ACP4, ANLN, ATP11A, ATP5PB, BASP1, BAZ2A, BCAR1, BCAT2, C19orf81, C1QTNF1, C1orf162, C8orf58, CAT, CATSPERG, CELF4, CHI3L2, CISD1, CLK2, COTL1, CRH, CTSC, DDX54, DENND2D, DLX3, DNAH5, DOP1B, DPF3, DPP9, EMC10, ENGASE, FAAP20, FAM117A, FAN1, FMNL1, FOXP4, FTL, GALK2, GARIN5A, GLS2, GPR32, GSDMD, HCN3, HDGFL2, HIF1A, HIPK2, HNRNPK, IFNAR1, IFNAR2, IPMK, IQCF1, JOSD2, KANSL1, KAT7, KCNE2, KCNK6, KCTD1, KIAA0513, KLF13, KLK1, KLK15, KMT5C, KRTCAP2, LAMB4, LIFR, LZTFL1, MAGI2, MCF2L, MMEL1, MORN1, MROH6, MRPS6, MTMR10, MTX1, MUC1, MYBPC2, NABP2, NAPSA, NAT10, NR1H2, NXPH3, OAS1, OAS3, OBSCN, PDLIM2, PEX10, POLD1, POMP, PPP3CC, PRKCH, PRXL2B, PUF60, RASGRP3, RER1, RITA1, RMI1, RNF41, SAFB, SAFB2, SCRIB, SGPL1, SHANK1, SIGLEC7, SIGLEC9, SLC35B1, SLC50A1, SLC5A3, SLC6A20, SMARCC2, SMIM11, SNAPC1, SPPL2C, SPTY2D1, STAM, STEAP3, SVEP1, SYN2, SYT3, TAC4, TBXAS1, TFAM, THBS3, TLR4, TNFRSF10A, TNFRSF10B, TNFSF15, TNFSF8, TRIM46, TRPM1, TSG101, TSLIG3A, TTC27, TXN, TYK2, UBXN6, USP10, VAV3, VRK3, WDR77, WSCD2, YWHAE, ZC3H13, ZDHHC7, ZNF415, ZNF473, ZNF623, ZNF707, ZNF784
Column: Table5.XLSX-A_GTEx-Gene
Caption: Click here for additional data file

Genes (48): ABTB2, ANLN, ATP5PB, BASP1, BAZ2A, C1orf162, CAT, CHI3L2, COTL1, CTSC, DENND2D, FAM117A, FMNL1, FTL, GSDMD, HIF1A, HIPK2, HNRNPK, ICAM4, IFNAR1, IFNAR2, KIAA0513, KLF13, LZTFL1, MTMR10, NR1H2, OAS1, POMP, PPP3CC, PRKCH, PRXL2B, RASGRP3, SGPL1, SIGLEC7, SLC50A1, SLC5A3, STAM, TBXAS1, TLR4, TNFRSF10B, TNFSF8, TTC27, TXN, TYK2, USP10, VAV3, YWHAE, ZDHHC7
Column: Table5.XLSX-B_Blueprint-ENSG_ID; Table5.XLSX-B_Blueprint-Gene
Caption: Click here for additional data file

Genes (61): ABO, ARHGAP27, ARL17A, ARL17B, BCAT2, CCR3, CEP97, CRHR1, CXCR6, DDX54, DLX3, DPP9, FAM117A, FDX2, FMNL1, FOXP4, FTL, HDGFL2, HSD17B14, ICAM1, ICAM3, ICAM4, ICAM5, IFNAR1, IFNAR2, KANSL1, KAT7, LINC02210-CRHR1, LRRC37A, LRRC37A2, LZTFL1, MAPT, MRPS6, NSF, NUCB1, NXPE3, NXPH3, OAS1, OAS2, OAS3, PLEKHA4, PLEKHM1, PPP1R15A, RAVER1, RITA1, RPL24, SAFB, SAFB2, SLC35B1, SLC5A3, SLC6A20, SPPL2C, STH, TAC4, TMEM65, TULP2, TYK2, UBXN6, WNT3, ZBTB11, ZGLP1
Column: Table3.XLSX-A_HGI_loci-Gene
Caption: Click here for additional data file

Genes (62): ABO, ARHGAP27, ARL17A, ARL17B, BCAT2, CCR3, CEP97, CRHR1, CXCR6, DDX54, DLX3, DPP9, FAM117A, FDX2, FMNL1, FOXP4, FTL, HDGFL2, HSD17B14, ICAM1, ICAM3, ICAM4, ICAM5, IFNAR1, IFNAR2, IFNAR2-IL10RB, KANSL1, KAT7, LINC02210-CRHR1, LRRC37A, LRRC37A2, LZTFL1, MAPT, MRPS6, NSF, NUCB1, NXPE3, NXPH3, OAS1, OAS2, OAS3, PLEKHA4, PLEKHM1, PPP1R15A, RAVER1, RITA1, RPL24, SAFB, SAFB2, SLC35B1, SLC5A3, SLC6A20, SPPL2C, STH, TAC4, TMEM65, TULP2, TYK2, UBXN6, WNT3, ZBTB11, ZGLP1
Column: Table3.XLSX-A_HGI_loci-ENSG_ID
Caption: Click here for additional data file

Genes (121): ABTB2, ACP4, ANLN, ATP11A, ATP5PB, BASP1, BAZ2A, BCAR1, C19orf81, C1QTNF1, C1orf162, C8orf58, CAT, CATSPERG, CELF4, CHI3L2, CISD1, CLK2, COTL1, CRH, CTSC, DENND2D, DNAH5, DOP1B, DPF3, EMC10, ENGASE, FAAP20, FAN1, GALK2, GARIN5A, GLS2, GPR32, GSDMD, HCN3, HIF1A, HIPK2, HNRNPK, IPMK, IQCF1, JOSD2, KCNE2, KCNK6, KCTD1, KIAA0513, KLF13, KLK1, KLK15, KMT5C, KRTCAP2, LAMB4, LIFR, MAGI2, MCF2L, MMEL1, MORN1, MROH6, MTMR10, MTX1, MUC1, MYBPC2, NABP2, NAPSA, NAT10, NR1H2, OBSCN, PDLIM2, PEX10, POLD1, POMP, PPP3CC, PRKCH, PRXL2B, PUF60, RASGRP3, RER1, RMI1, RNF41, SCRIB, SGPL1, SHANK1, SIGLEC7, SIGLEC9, SLC50A1, SMARCC2, SMIM11, SMIM47, SNAPC1, SPTY2D1, STAM, STEAP3, SVEP1, SYN2, SYT3, TBXAS1, TFAM, THBS3, TLR4, TNFRSF10A, TNFRSF10B, TNFSF15, TNFSF8, TRIM46, TRPM1, TSG101, TSLIG3A, TTC27, TXN, USP10, VAV3, VRK3, WDR77, WSCD2, YWHAE, ZC3H13, ZDHHC7, ZNF415, ZNF473, ZNF623, ZNF707, ZNF784
Column: Table3.XLSX-B_Non-HGI_loci-ENSG_ID; Table3.XLSX-B_Non-HGI_loci-Gene
Caption: Click here for additional data file

Paper: PMC8573080
